Gene lists read by software from the paper's tables and supplementary files (Rummagene). Names were converted to human gene symbols, whatever the organism studied; row order is not kept.

Genes (58): TFF1, COL3A1, ABCD3, GSR, CDH16, NXF1, NT5C2, CACNA1H, ABCB7, MX1, JAG1, COX8A, PTPRC, C2, FDPS, FADS1, CASP3, NT5E, CDKN1A, VCAN, SOCS2, HSD3B1, ALAS2, TGFBR1, SLC19A1, PCNA, PPP2R1A, TJP1, ACTN1, ARCN1, JUNB, CXCL10, KLK3, MAPK8, GREB1, SCP2, AURKA, POLR2H, ACAA1, MYC, ALDOA, CYP1A1, PAX6, SLC3A2, B4GALT1, PDHA2, SHH, FABP4, ACO2, IL4R, ANGPTL4, F2, ATF4, STAT1, PGK1, ARHGEF2, ACTA1, NDUFS3
Column: 12967_2021_2889_MOESM9_ESM.xlsx-Sheet1-Unnamed_1
Caption: order to investigate the landscape of tumor metabolism, we complied a pan-cancer cohort of **9**  Additional file 9: Data 1. Gene signatures mentioned in the study for GSVA analysis

Genes (59): ALDOA, HSD3B2, CASP9, ABCD3, ACAA2, POLR2A, ISG15, NHERF1, CTNNB1, PPOX, ITGA2, SMAD7, PIK3R3, BRCA2, SLC25A6, CLASP1, IL12B, PRDX2, MRTO4, CYP51A1, TMED10, DDIT4, CXCL2, ACAA1, TSSK2, NOTCH3, CCNA2, SPTBN2, RHCG, PSMD8, POSTN, ABCD4, TNNI2, C1S, PROC, CLDN7, FAH, CISH, VLDLR, ALDOB, SLC6A8, ADIPOQ, HERPUD1, UQCRB, PPP2R1B, ACOT8, NDUFAB1, COL5A2, CA12, KLK2, IL6ST, NEUROD1, NT5E, CCL2, GOT1, PDK1, PTCH1, NFIB, BTG2
Column: 12967_2021_2889_MOESM9_ESM.xlsx-Sheet1-Unnamed_2
Caption: order to investigate the landscape of tumor metabolism, we complied a pan-cancer cohort of **9**  Additional file 9: Data 1. Gene signatures mentioned in the study for GSVA analysis

Genes (60): OAS1, ACAA2, JAG2, KIF11, PARN, TOP2A, ADA, TGFBR3, AP2A1, POLR2G, C1S, ACTN3, MAL, NHERF1, TPD52L1, DFFA, IFIT1, CCP110, CALR, NRCAM, ACADL, LDHB, ATF3, STAT1, ACSL3, BAK1, ALDOC, PSMD7, PPARG, ATP5MC1, TXNRD1, SLC27A2, PGD, CFB, DCXR, NDUFS2, TNP1, GBE1, FECH, MDM2, IDI1, ISL1, MYL1, FGFR3, SPRY2, COG2, ACOX1, PIM1, FSTL1, CCL5, TGFB1, TMEM97, AOX1, COL5A1, ADRA2A, GOT2, COPB2, ENO1, GRB2, NOTCH2
Column: 12967_2021_2889_MOESM9_ESM.xlsx-Sheet1-Unnamed_3
Caption: order to investigate the landscape of tumor metabolism, we complied a pan-cancer cohort of **9**  Additional file 9: Data 1. Gene signatures mentioned in the study for GSVA analysis

Genes (60): HSD3B7, ADK, HBEGF, AKR1B10, MMP14, NOTCH1, POLR2E, TFPI, CCNG1, NFKBIA, CYP1A2, PFKL, MX1, SET, PRSS23, C1R, COX6B1, SDHA, ENO1, SOD1, NRP1, EXOSC4, IFIT3, APH1A, PGLS, PIAS1, CASP7, MYB, HK2, IL12A, RRP9, FPR1, ACAD8, TNNC1, FDFT1, TPI1, AP2A2, FBN1, SLC2A6, HMBS, PRKAA2, RAB14, ZPBP, ACADM, IL1R1, SMURF2, ACSL1, LYPD3, LRPAP1, CDC5L, ATP5MC2, CCNB2, CLDN19, KIF23, IL2RA, NFKBIB, NKX2-2, CENPE, NOS1, LIPE
Column: 12967_2021_2889_MOESM9_ESM.xlsx-Sheet1-Unnamed_4
Caption: order to investigate the landscape of tumor metabolism, we complied a pan-cancer cohort of **9**  Additional file 9: Data 1. Gene signatures mentioned in the study for GSVA analysis

Genes (60): CAMKK2, AKR1C1, PGK1, CKS2, ANXA9, SERPINE1, DPEP3, DLL1, CENPA, HSP90B1, GYPB, NDUFB7, GSTA3, ALS2, ALDOA, DGAT1, FAS, ENO2, PRKAB2, PKHD1, AAAS, PFKFB4, CA12, TNFRSF4, IFI44, STC1, SCG2, HES1, HSPA2, RBP4, MAP2K6, CFLAR, ACADSB, DLG1, MMP16, TNFAIP3, AGXT2, CSF2RB, ECH1, F10, PCSK1, CD3E, HSD17B4, SNRPA1, DHCR7, GCLC, CCL20, PES1, UQCRC1, ATP7A, AP2B1, PDE6B, PFKP, SMURF1, IFIT3, TNNC2, ATP5MC3, COL1A1, ACOT8, POLR2J
Column: 12967_2021_2889_MOESM9_ESM.xlsx-Sheet1-Unnamed_5
Caption: order to investigate the landscape of tumor metabolism, we complied a pan-cancer cohort of **9**  Additional file 9: Data 1. Gene signatures mentioned in the study for GSVA analysis

Genes (59): ARF6, ERO1A, CD3D, IGFBP4, AXIN2, MMP14, AKR1C3, MYH3, ALAD, XBP1, NKX3-1, SLC7A5, AP2M1, HSD11B1, NKX6-1, TJP1, RAN, GOT1, FN1, NDUFA9, CAT, TFB2M, PRKAG2, ACOX1, PLG, SIDT1, ENO3, ADAM2, AMOT, ATP5F1A, NANP, ABCC1, SOCS1, POLR2H, ATP6V1F, CCND1, POLR2F, NDUFAB1, TOB1, DCLRE1B, BIRC5, PDZK1, BIRC3, AKR1D1, CYP2J2, AMPD1, SQLE, MAPK9, ENO2, ECI2, BMPR2, PTGS2, ACADVL, LPL, IL1A, COPB1, IFI35, ATP6V0A4, SOCS3
Column: 12967_2021_2889_MOESM9_ESM.xlsx-Sheet1-Unnamed_6
Caption: order to investigate the landscape of tumor metabolism, we complied a pan-cancer cohort of **9**  Additional file 9: Data 1. Gene signatures mentioned in the study for GSVA analysis

Genes (60): SERPING1, POLR2C, GADD45A, CXCL8, VEGFA, AKR1C4, ALDOB, ACTL7B, SRSF2, CD28, A2M, ACAT1, SLC2A14, G6PC2, FZD1, AMPD2, EHHADH, IRF7, AKT1, SLC2A2, C1R, PMAIP1, HMGCS1, MYL11, DNMT1, COL6A3, ETV4, CDC20, MAP2K5, NDUFS4, ACLY, CRYBG1, EXOSC9, STAT3, ABCD2, EXOSC5, ASPA, SKIL, ACSL1, PGM1, GOT2, HSPA9, ALAS1, NTF3, SYBU, RHD, LAMP2, UNC5C, ANXA9, CPT2, CTSC, COL17A1, PSEN2, CXCL1, ATP5F1B, MYO9B, GPX4, TNFRSF9, TMPRSS2, CYP27A1
Column: 12967_2021_2889_MOESM9_ESM.xlsx-Sheet1-Unnamed_7
Caption: order to investigate the landscape of tumor metabolism, we complied a pan-cancer cohort of **9**  Additional file 9: Data 1. Gene signatures mentioned in the study for GSVA analysis

Genes (60): GSTK1, TNNT3, ALDH3A2, IFIT2, AKR1A1, MAPK1, NPY1R, ADGRG1, SERPINE1, COX7C, NSDHL, ACSL3, MYH9, POLR2K, AGGF1, SEC11A, CD36, PF4, GYPA, ATP5F1D, AP2S1, HSPA5, GAPDHS, CHRM3, EGFR, VEGFA, CCL7, GLRX, CASP8, IER3, ACO2, LYN, NECTIN1, SKI, PEX1, ADH1C, DONSON, APPBP2, CTSL, SCN10A, G3BP1, PLK1, G6PC3, AGXT2, APOA1, PSEN2, NDUFS1, SHROOM2, GNPDA2, FZD1, RSAD2, AMPD3, CELSR2, TUBA4A, PHLDA3, IPO4, XBP1, NDRG1, MPO, OSMR
Column: 12967_2021_2889_MOESM9_ESM.xlsx-Sheet1-Unnamed_8
Caption: order to investigate the landscape of tumor metabolism, we complied a pan-cancer cohort of **9**  Additional file 9: Data 1. Gene signatures mentioned in the study for GSVA analysis

Genes (61): PDZK1, PLCG1, SELENBP1, TAS2R4, UGDH, PRDX1, CYP8B1, NDUFA2, IGF2R, GPAM, STARD7, APRT, NDUFAF4, CD83, TUBGCP3, TUBA3C, IL2RG, LSS, CLDN9, SLC25A4, TNNT2, SRPX, TTK, CCL22, EED, THBD, G6PC1, PRKAA2, RRAGD, AKR1B1, MIX23, GTF2H3, ATF3, PLCB4, HEY1, ATP6V0E1, C4BPB, TAP1, HSD17B4, NOTCH4, JUN, DUSP6, CENPN, IFI44L, DCX, APOA2, FZD7, HCLS1, TJP3, SERPING1, HK2, SLC1A5, COL1A2, F5, ACVR1, DPYSL4, MXI1, OAS2, GPT, ATP5F1E, AFG3L2
Column: 12967_2021_2889_MOESM9_ESM.xlsx-Sheet1-Unnamed_9
Caption: order to investigate the landscape of tumor metabolism, we complied a pan-cancer cohort of **9**  Additional file 9: Data 1. Gene signatures mentioned in the study for GSVA analysis

Genes (61): COL4A1, APOA4, NPM1, EXOSC1, CDH3, NDUFS8, POLR2D, BMPR1B, PGR, CKAP5, SPCS1, TAP1, ALDOA, CDKN2B, CCNE1, ADIPOR2, MDGA1, IFNGR1, PRC1, FGFR1, MVD, CASQ2, LDHC, LEF1, PRDX6, SLC25A5, M6PR, ASL, UPB1, DTX1, AIFM1, G6PD, BLVRB, PNPLA8, DTNB, PMEPA1, C2, PRKAB2, NRIP1, COPE, MLYCD, GPX4, CXCL11, IFITM1, SLC2A13, ALDOC, BCL2L11, ATP5PB, CPT2, GLI1, IL18, MMP13, HK2, ARG2, MET, NOC4L, SCG5, GINS1, TRIB3, CCL20, PKM
Column: 12967_2021_2889_MOESM9_ESM.xlsx-Sheet1-Unnamed_10
Caption: order to investigate the landscape of tumor metabolism, we complied a pan-cancer cohort of **9**  Additional file 9: Data 1. Gene signatures mentioned in the study for GSVA analysis

Genes (61): ACTC1, SDHB, HTR1D, TFRC, BUB3, PHYH, EXOSC5, CXCL3, LDLR, NDC80, IRS1, ALDOB, ETV5, TMEM8B, GPI, APOB, CCR7, SFN, THY1, MAF, NQO1, ALAS1, RACGAP1, GCLM, GINS4, EIF2AK2, NDUFA1, CTNND1, EPHX1, PHLDA1, CAT, SLC25A6, GYPE, CRTAM, F7, PRKAG2, MLPH, DLL1, RET, COL4A2, F12, MYC, AXIN1, IFI27, DDX25, TNFRSF21, PDK3, FOXA2, CYP4A11, ERCC3, ATP5F1C, GAPDH, ACAA2, TYK2, GSK3B, NCOR2, MCL1, PPT1, PEX11A, ARG1, HK2
Column: 12967_2021_2889_MOESM9_ESM.xlsx-Sheet1-Unnamed_11
Caption: order to investigate the landscape of tumor metabolism, we complied a pan-cancer cohort of **9**  Additional file 9: Data 1. Gene signatures mentioned in the study for GSVA analysis

Genes (60): GCK, APOC2, IFNG, KIF11, IL13RA1, HSPB8, CDH1, ALDOC, DDB2, PRM2, IRF9, ASNS, H2AZ1, NNT, TXN, EDN1, IL2RB, SRM, PREX1, MYB, SERPINE1, AP3S1, IL1B, ATP5ME, THY1, DDIT3, RETSAT, DECR1, RSAD2, MXI1, MYOM1, NUP35, ALAS1, LDHA, TM7SF2, NKD1, ASL, EIF3D, ETFB, GYPC, ABCB11, VCAN, FADS1, CFI, ITGB2, ZMAT3, ADIPOQ, FZD5, GRPEL1, SLIT1, CCND2, ALDH6A1, CDA, MAP2K3, MAST3, UQCRQ, PTPRM, CTSS, MAFF, SLC27A5
Column: 12967_2021_2889_MOESM9_ESM.xlsx-Sheet1-Unnamed_12
Caption: order to investigate the landscape of tumor metabolism, we complied a pan-cancer cohort of **9**  Additional file 9: Data 1. Gene signatures mentioned in the study for GSVA analysis

Genes (61): SLC27A2, ECH1, GALK2, NUSAP1, SLC6A3, TMEM97, OASL, ATP5PO, TPBG, SPTAN1, DDB2, IGFBP3, MYL4, ATP1B1, GSTM4, WNT5B, APOC3, ATP6V1G1, PA2G4, CYP7B1, LGMN, ICAM1, SOD2, PCSK9, ARHGEF3, ZBTB10, ACOX1, MAML2, POLR1C, BET1, JUNB, EXT1, MMP2, MX2, ALDOC, NFKB2, GLS2, SLC2A1, EPB42, EGR3, ABCA1, CD3G, CD40, ARFGAP1, ASNS, LIG1, TCP11, AMY2B, CTLA4, DCK, AKT2, MAFB, CDK6, COL5A2, TLR2, XPO1, LIMA1, ARL2, CDKN1A, AKT3, ATP5MF
Column: 12967_2021_2889_MOESM9_ESM.xlsx-Sheet1-Unnamed_13
Caption: order to investigate the landscape of tumor metabolism, we complied a pan-cancer cohort of **9**  Additional file 9: Data 1. Gene signatures mentioned in the study for GSVA analysis

Genes (61): EPHB4, NOTCH1, ATP5MG, IFRD1, ATP5F1A, PEX13, EI24, WFS1, C3, CACNA1A, ITGAV, GLS, P4HA1, DCTD, SLC25A5, NUMA1, CYP27A1, TGFBI, FEN1, CKS2, SMAD1, MAD2L1, ATP5MC3, ABCG5, CLCN3, DIABLO, RAC1, IRF1, ALDOB, INS, CUL1, CLDN8, ACADM, IFNGR2, NFIL3, ECI1, FBL, ASS1, CXCL9, TNFAIP2, CYP2C18, HMGCR, PRDX4, PLG, SIPA1L1, CD86, PPBP, HEY2, EGR3, APOE, SLC4A1, MYBPH, PIAS2, KRT19, VCL, SLC25A10, XPC, GNL3, EBP, AMY2A, EIF2AK2
Column: 12967_2021_2889_MOESM9_ESM.xlsx-Sheet1-Unnamed_14
Caption: order to investigate the landscape of tumor metabolism, we complied a pan-cancer cohort of **9**  Additional file 9: Data 1. Gene signatures mentioned in the study for GSVA analysis

Genes (61): SPCS3, PSENEN, AP2S1, IL10, SERPINA5, SCD, PTS, LRIG1, IL6, DGUOK, ARL3, ABCG8, PLOD2, NRP2, PERP, JAG1, MYH7, CD83, NOLC1, SPARC, KIF2C, ELOVL5, SELENOS, APOM, MCM2, PAPOLB, G0S2, ATP5PO, SHROOM2, SRPRB, RHCE, SPAG4, ARRB2, GUSB, DCBLD2, CACNA1E, F9, HBEGF, TGM1, SAT1, AMY1A, IL10RB, IFIT2, NR1D2, PEX14, HADH, PCNA, ATP5F1B, PEX26, OAS3, COX6A1, GLUD1, PDX1, SMAD6, SPTBN1, RIPK1, ADM, BAX, C1QA, EIF4A1, NDUFS7
Column: 12967_2021_2889_MOESM9_ESM.xlsx-Sheet1-Unnamed_15
Caption: order to investigate the landscape of tumor metabolism, we complied a pan-cancer cohort of **9**  Additional file 9: Data 1. Gene signatures mentioned in the study for GSVA analysis

Genes (61): CHST1, WDR43, KLF6, KIF2C, PMVK, KCNJ8, TAT, DDIT4, PCDHB1, OAZ3, NECTIN3, PPP1R15A, HLCS, PFKFB1, COX5B, BIK, WNT5A, INSIG1, P4HA2, ABCC8, DBI, ATP5F1C, DPYD, PDLIM1, CANX, IL1B, DNAJB9, CXCL10, NAGLU, KDM4B, JUNB, CACNB2, ATP5F1A, RHAG, TLE3, TNFSF10, IL6, OLFM1, ATP5PD, CYB5A, IKZF2, CASP1, CLTC, POLR2I, GHRL, SCP2, IDH1, CTSO, MAML1, MYH8, AKT1S1, MKI67, GABRA3, UBE2N, MCM4, ATRN, LUM, GLUD2, FABP1, TUBA4A, AGXT
Column: 12967_2021_2889_MOESM9_ESM.xlsx-Sheet1-Unnamed_16
Caption: order to investigate the landscape of tumor metabolism, we complied a pan-cancer cohort of **9**  Additional file 9: Data 1. Gene signatures mentioned in the study for GSVA analysis

Genes (61): TAL1, AP2M1, APP, ATP5PF, NGLY1, IRF9, ZNF292, IL1A, ATP5F1D, PSAT1, BIRC3, CTSV, NPY1R, TXNRD2, TSPYL2, TMPRSS6, BCL10, PHF7, MVK, ARSB, IL10, TLE1, NECTIN2, TGIF1, ACOX2, CUL1, BCAT2, HSD3B7, IRF8, KAT2A, ACTN2, ACTR2, GZMA, LAMC1, NDUFV1, ATF3, LYN, CACNB3, AURKB, ANXA2, KIF5B, IL1R2, TAP1, FABP2, IAPP, MCM5, ACADL, ENO1, THRB, ECHS1, BST1, NAP1L1, DPYS, PEX7, PGR, SUPT4H1, RABEPK, GOT1, SORBS1, TLR2, PGAM1
Column: 12967_2021_2889_MOESM9_ESM.xlsx-Sheet1-Unnamed_17
Caption: order to investigate the landscape of tumor metabolism, we complied a pan-cancer cohort of **9**  Additional file 9: Data 1. Gene signatures mentioned in the study for GSVA analysis

Genes (61): BCAT1, ACACB, RER1, COX5B, PRDX3, IL1R1, L1CAM, YPEL1, GNPAT, BTD, UBE2J1, NFYA, WNT2, CLDN14, SP110, MMP9, ACADM, CROT, ADAM9, LOX, GAS1, EPHX1, JAG1, SLC2A4, PRKAR2A, B3GAT1, PFKP, ADD3, SRP9, GNAI1, SCNN1A, TTK, ODF1, MCM7, MARCHF8, CBX3, TNFRSF18, PYGB, TPX2, ACADS, GOT2, BID, PLAUR, IL3RA, POLD3, DGAT1, LPL, FURIN, CORO1A, HADH, NOP16, BIRC3, CXCL10, BAX, ATP5F1E, ENTPD1, TNNI1, CD4, LAMTOR5, DMAC2L, RHOBTB3
Column: 12967_2021_2889_MOESM9_ESM.xlsx-Sheet1-Unnamed_18
Caption: order to investigate the landscape of tumor metabolism, we complied a pan-cancer cohort of **9**  Additional file 9: Data 1. Gene signatures mentioned in the study for GSVA analysis

Genes (60): SMAD3, CYC1, UQCRH, SPTB, ZFP36, ACADS, ENTPD2, PROZ, DTX4, POLR3GL, CHST12, DHRS3, SMC4, CALR, FGF9, ADCY1, YWHAB, HIBCH, TPD52L1, MELK, FLOT2, LCAT, CD69, ABCD2, IFI44, BCKDK, CDKN1B, ATP5MC1, CDKN1A, APC, FASTKD4, NEUROG3, CALM3, LDHA, AK4, SESN1, LAMC2, RYR2, G6PD, CCT3, MTHFD1, B3GAT2, ACRBP, ATF3, UCK1, LCK, CRYAB, XBP1, DDX60, ELK4, KIF1B, IFNAR1, SC5D, PLG, BSG, COL3A1, GPI, WNT6, PTPRC, CYP39A1
Column: 12967_2021_2889_MOESM9_ESM.xlsx-Sheet1-Unnamed_19
Caption: order to investigate the landscape of tumor metabolism, we complied a pan-cancer cohort of **9**  Additional file 9: Data 1. Gene signatures mentioned in the study for GSVA analysis

Genes (60): ENTPD3, FDXR, UBE2L6, ADCY2, ICAM1, MTHFD2, B3GAT3, MMP1, TNFRSF1A, ELOVL2, GADD45A, HMGCL, DDX18, YBX2, HMMR, HRAS, CCN2, UROD, SAP30, ECM1, HSD17B10, ATP5MC2, FKBP1A, GPT2, SCP2, GDNF, FAM162A, BHMT, KHSRP, NDUFA1, NCK1, NKX6-1, SLC35D1, C1QC, MSRA, SPP1, CD38, SLC25A17, ACADVL, C1QBP, BUB1, AREG, ARF1, ABCC4, THY1, ABCA3, FADS2, PTCH1, PLAUR, P4HA1, CEP250, ATXN1, CASP3, POLR3C, SDHC, SGCG, MMS22L, DCBLD2, FOXO1, BST2
Column: 12967_2021_2889_MOESM9_ESM.xlsx-Sheet1-Unnamed_20
Caption: order to investigate the landscape of tumor metabolism, we complied a pan-cancer cohort of **9**  Additional file 9: Data 1. Gene signatures mentioned in the study for GSVA analysis

Genes (60): ADAM19, PPARD, CSNK2A2, HSD17B11, FADS2, BBOX1, RASGRP1, ELOVL5, DECR1, GSS, PMM2, AKT3, ABCB6, JUN, OCRL, NRP1, MBP, CAMK1D, VASP, XAF1, MYD88, DDIT3, TIMP1, CTRC, HBQ1, AKAP7, MAP3K7, ATP5MC3, ACHE, NDUFAF1, HMGCR, GPT, INHBA, CYP7A1, NF1, NIP7, PFKFB3, PAFAH1B1, CAP2, ATP5F1C, U2AF1, PIDD1, CENPF, HRC, RET, PDK1, VDAC1, ADCY3, CCRL2, NCOR2, USP18, DNAJC3, CFB, ENTPD4, C2, GTF2B, IL17RB, PEX2, NAA38, TAGLN
Column: 12967_2021_2889_MOESM9_ESM.xlsx-Sheet1-Unnamed_21
Caption: order to investigate the landscape of tumor metabolism, we complied a pan-cancer cohort of **9**  Additional file 9: Data 1. Gene signatures mentioned in the study for GSVA analysis

Genes (61): ATP5F1B, ENTPD5, PIKFYVE, TMBIM6, PFKFB2, CDC42EP2, ADCY4, KAT2A, FMO3, AMBN, SP110, B3GNT2, ACACB, BMP1, HACL1, ATP5ME, OLR1, UBE2L3, ACLY, GCG, WDR74, HSD17B7, SRXN1, RASA1, CDKN2C, ALDH1A3, AQP9, PSMB8, DCAF11, ITGB1, VEGFA, SLC2A3, TNNT1, NAA11, DKK4, DPP4, RACGAP1, TFPI, CBS, POLR1D, UQCR10, SAT1, NASP, BMPR1A, FAM162A, IDH1, TPBG, PRDM2, VLDLR, ACAA1, CS, CDKN1B, ACVR1B, ICA1, COL7A1, NRIP1, EXOSC2, H6PD, ATP8B1, HLA-A, EGR3
Column: 12967_2021_2889_MOESM9_ESM.xlsx-Sheet1-Unnamed_22
Caption: order to investigate the landscape of tumor metabolism, we complied a pan-cancer cohort of **9**  Additional file 9: Data 1. Gene signatures mentioned in the study for GSVA analysis

Genes (61): DPP4, HEYL, TOGARAM1, WARS1, PIPOX, TALDO1, ETS2, KLK1, ME1, ZYX, NUDT21, OASL, KIF3B, PDGFA, SSBP1, CDKN2A, ENTPD6, EFNA5, LOXL2, TFF1, GLUD2, AZGP1, CNDP2, LFNG, MON2, HIPK2, CENPE, HK1, TSPAN1, CTNNB1, HDAC2, ASS1, TNF, SDC1, IDH1, HAO2, CLPS, NCBP2, ANXA13, EREG, NOP14, DES, FOS, ERMAP, TBK1, COX7B, IL1B, NQO1, CSF3R, COX7A2L, TULP2, VWF, ACADVL, SCD, ADCY5, IFIH1, BYSL, ATP5MF, ITGB2, B3GNT3, BNIP3L
Column: 12967_2021_2889_MOESM9_ESM.xlsx-Sheet1-Unnamed_23
Caption: order to investigate the landscape of tumor metabolism, we complied a pan-cancer cohort of **9**  Additional file 9: Data 1. Gene signatures mentioned in the study for GSVA analysis

Genes (61): BST2, EIF2AK1, TFF3, PSMB8, HSPD1, ACTN4, COX5A, ATF6, PEX6, AKR1C3, C3AR1, SDHD, HK2, SCD, TST, ADCY6, ACTR3, HIPK2, GLRX, PAX4, PAXIP1, BATF3, NDUFAB1, DKK1, SREBF2, BCL2A1, NELFE, ARFGEF2, HLA-DQA1, SLC34A3, ATP5MG, CYP24A1, GSN, AEN, TAP1, ECH1, CCDC88A, B4GALT1, COL6A2, MAPT, SKP1, SRSF1, FGA, KIF23, EGLN3, ADAM8, HSD17B11, NUP205, OXSR1, KLKB1, ADAD1, SDC2, RTN1, MYOZ1, SERPINA10, TPI1, ABHD2, MGLL, ITGB3, CTH, PTK2
Column: 12967_2021_2889_MOESM9_ESM.xlsx-Sheet1-Unnamed_24
Caption: order to investigate the landscape of tumor metabolism, we complied a pan-cancer cohort of **9**  Additional file 9: Data 1. Gene signatures mentioned in the study for GSVA analysis

Genes (61): ERO1A, KLF10, KIF15, IFI44L, COX5B, SLPI, ATP5PB, TMED2, LGALS3BP, CD59, APP, MLYCD, UBE2C, CYCS, BHLHE40, F11, CD1D, MCCC1, TCF7, ADCY7, HK3, FKBP4, REG1A, SYCP1, CPOX, TNFSF10, SYT13, COX4I1, RYR1, ALOX12B, RBX1, GTF2F1, ORC6, PC, SLCO2A1, GLRX2, CYP27B1, HYOU1, GNA15, PPM1D, PPP1R15A, CPS1, GMPR, E2F5, SMAD3, PLK4, ITGAV, GPT, SLC22A1, CRAT, E2F1, B4GALT2, SCNN1A, CRMP1, SAT1, CLDN4, SOD1, AGPS, TCP1, PCYT2, P4HA1
Column: 12967_2021_2889_MOESM9_ESM.xlsx-Sheet1-Unnamed_25
Caption: order to investigate the landscape of tumor metabolism, we complied a pan-cancer cohort of **9**  Additional file 9: Data 1. Gene signatures mentioned in the study for GSVA analysis

Genes (61): NDUFA2, FOXO3, RAB27A, PCNA, PEX11B, PTGER2, CALCB, CMKLR1, GNPAT, CASP6, GSTM3, DBI, CADM3, GSTO1, MPP1, BMP2, SLC7A1, ERCC5, LDHA, CRYM, BIRC5, PLIN2, MCM2, ADCY8, ABAT, PGLYRP1, PCBD1, TCF7L2, WNT1, ACSS2, NDUFA6, IFITM3, DDX4, MYD88, MCM6, GMPR2, KDM3A, CD80, PRKG2, THBS2, RRP9, B4GALT7, THBD, CR2, B4GALT3, SCGN, CSRP3, CYP8B1, PGM1, ADAR, COX6A1, ACTR2, ATP5PD, MYH9, HMOX2, CENPA, ZC3H12A, NAPG, CXCL1, SLC27A2, NOP2
Column: 12967_2021_2889_MOESM9_ESM.xlsx-Sheet1-Unnamed_26
Caption: order to investigate the landscape of tumor metabolism, we complied a pan-cancer cohort of **9**  Additional file 9: Data 1. Gene signatures mentioned in the study for GSVA analysis

Genes (61): TMX1, COL16A1, ENG, ARG1, ADCY9, ATP5PF, B4GALT4, EIF3B, CSAD, LIG1, RETSAT, LDHB, ITGA3, NOP56, MLF1, FBP2, HNF1A, NUMB, FES, CNTROB, ARRB1, PLK4, GLRX5, NDUFAB1, GPX1, ISG20, DHCR24, VEGFA, LONP2, FLNB, DENND5A, FDXR, PTGER4, ADAM12, BTG1, FURIN, NDUFB4, SEMA3B, IDH1, HSPB1, A2M, DDX60, HSD3B1, FGGY, CCND3, SQSTM1, CTRB1, PPAN, SOD2, MCM3, ATF3, CCNG2, SLC2A11, REEP5, ITPR2, HLA-DRA, COX6B1, VAV2, MMP15, MMP11, GCNT1
Column: 12967_2021_2889_MOESM9_ESM.xlsx-Sheet1-Unnamed_27
Caption: order to investigate the landscape of tumor metabolism, we complied a pan-cancer cohort of **9**  Additional file 9: Data 1. Gene signatures mentioned in the study for GSVA analysis

Genes (60): CDO1, SLC2A4, ATP5PO, STXBP1, CXXC1, IGFBP3, PFKP, TEKT2, ADH4, ITIH5, LGALS3BP, GBP2, FASLG, NR4A2, PFKFB1, B4GALT5, SQSTM1, CYB5A, IDH1, SORD, GMPS, LDHC, LAP3, FDX1, NF2, TXNIP, MMP11, LFNG, ERCC1, S100A10, ATP2A1, NF1, MMP10, LIF, NNMT, PHB2, CELSR1, S100A4, SPRR3, THY1, SLC25A4, GPER1, PSMD14, ABCA2, CSF2RA, APC, NOP56, BCL2L13, LDHA, SLC2A1, PTTG1, PAM, COX6C, XBP1, TSPAN5, RUNX1, COX8A, ADAM17, CHST6, POLE
Column: 12967_2021_2889_MOESM9_ESM.xlsx-Sheet1-Unnamed_28
Caption: order to investigate the landscape of tumor metabolism, we complied a pan-cancer cohort of **9**  Additional file 9: Data 1. Gene signatures mentioned in the study for GSVA analysis

Genes (61): IL2RB, IL1A, HIBADH, CELSR2, B4GALT1, PRIM2, B4GALT6, TSC1, HAO1, GBP4, SCAMP1, F8, STK39, IL15, PHTF2, RPS6KA1, EGR3, SPR, PRKCA, ETHE1, TPM1, CDK1, SPOCK2, CKM, SLC19A2, MSX1, ATP6AP1, SUCLG1, DVL2, IGFBP1, PPM1A, CHPF, COX7B, ATP6V1B1, NDUFB4, IRF1, TMEM158, SLC25A10, CHGA, SPATA6, IL15RA, TLR1, GLA, GYS1, CNTFR, LLGL2, OSBP2, GBE1, ERCC4, SLC25A3, SNRPA, SLC25A19, GDA, LDHD, RCL1, FMO1, FASN, PMM2, RND3, ACO2, FIS1
Column: 12967_2021_2889_MOESM9_ESM.xlsx-Sheet1-Unnamed_29
Caption: order to investigate the landscape of tumor metabolism, we complied a pan-cancer cohort of **9**  Additional file 9: Data 1. Gene signatures mentioned in the study for GSVA analysis

Genes (61): PWP1, ATP5MC1, ME1, ALDH7A1, SH3GL2, SVIL, DTX2, PCK1, ANK1, CDKN2B, IRF8, CD44, RAD51AP1, NAMPT, VDR, LGMN, PEX16, AGR2, HPRT1, PTPN11, B4GALT7, KIF4A, XIAP, NPM1, ACHE, PEX6, GAPDH, RELB, CNOT4, RAB31, GNA11, ISG20, NDUFA8, PPARD, TNFAIP3, VTN, TPD52, CDH2, SERPINH1, NEXN, PLSCR1, ALDH9A1, ATP6V0B, GADD45B, EDN1, PGK2, PLPP3, RTN4RL1, IRF9, ECH1, DHFR, IER3, COX7C, HLA-G, VNN1, GPX3, POLD4, CDC27, F10, AHR, B3GAT3
Column: 12967_2021_2889_MOESM9_ESM.xlsx-Sheet1-Unnamed_30
Caption: order to investigate the landscape of tumor metabolism, we complied a pan-cancer cohort of **9**  Additional file 9: Data 1. Gene signatures mentioned in the study for GSVA analysis

Genes (60): CDH6, NELFB, IDI1, CYC1, MMP2, COX8A, RFC2, OPRK1, PCK2, GLB1, HPN, CBS, CNTRL, PSMB9, KRT19, ENO3, NRP1, ABCD1, TIMP1, PCSK2, PML, FAS, MAPKAP1, CDH1, AKR1C1, SHOX2, AMD1, TP53, MYBL1, MYOM2, PHYH, POR, ST3GAL6, IMPDH1, CHST12, HSPA2, NCOA6, ABCB4, PRDM1, DCP2, NFE2, RAB2A, TRAF1, GPI, NR3C1, EHHADH, AIMP2, NCSTN, ESPL1, GNA14, HLA-DMB, APEX1, PDGFC, CTSB, FASN, BHLHE40, UPK3B, SCAF4, ATP6V0C, NUPR1
Column: 12967_2021_2889_MOESM9_ESM.xlsx-Sheet1-Unnamed_31
Caption: order to investigate the landscape of tumor metabolism, we complied a pan-cancer cohort of **9**  Additional file 9: Data 1. Gene signatures mentioned in the study for GSVA analysis

Genes (60): ACRV1, TXNL4A, ALDH9A1, COG2, GALNT3, FBXW11, APOH, B2M, HDC, NCOA3, GNA15, PDIA6, INSM1, PIM3, ANGPTL4, IL7, GUSB, AKR1C2, CTSB, SERPINA1, HAX1, YTHDC1, SOD1, MAD2L1, UQCRC1, ID1, GAMT, RPA2, NDUFB6, CDK5R1, PLCB1, ACSL1, NDRG2, HS2ST1, AHSP, ITGB8, NOTCH1, ATP6V0E1, SLC19A1, PML, OLFM1, TUBGCP5, PFKFB1, CTH, SULF2, MREG, CCN5, ADAM15, IL18, BTG2, PSMG1, RFC2, HERC6, COX11, COL11A1, HDAC5, RRP12, IMPDH2, MYL6B, CDKN2D
Column: 12967_2021_2889_MOESM9_ESM.xlsx-Sheet1-Unnamed_32
Caption: order to investigate the landscape of tumor metabolism, we complied a pan-cancer cohort of **9**  Additional file 9: Data 1. Gene signatures mentioned in the study for GSVA analysis

Genes (60): UPB1, MPI, KIF4A, SST, ABCB1, TPM2, PRODH, MBL2, FASN, HNRNPR, PTAFR, ATP6V0D1, PSPH, PFKFB2, ADAM10, PPRC1, GNAS, MAP7, ADORA2B, MGST1, BLVRB, SAMD9, RPA3, PPARG, PRG2, VLDLR, ETS1, BAK1, PTK2, SPTA1, AK1, CLPB, CCND2, CALM1, IL4, ODC1, MLYCD, IFIH1, ATP5F1E, ELL, EEIG1, ATP6V1C1, CD79B, COX7A2, IGFBP2, RAF1, FOLR2, THBS1, VAMP3, CTSO, JUN, IGFBP6, COX4I1, YWHAG, LEFTY2, RRAD, DUSP1, NEK2, AKR1C3, HADHB
Column: 12967_2021_2889_MOESM9_ESM.xlsx-Sheet1-Unnamed_33
Caption: order to investigate the landscape of tumor metabolism, we complied a pan-cancer cohort of **9**  Additional file 9: Data 1. Gene signatures mentioned in the study for GSVA analysis

Genes (60): CAMK4, DCXR, CDKN1C, PREB, TAF10, ABCC1, JAG2, DNAJB9, PRF1, MSMB, BRCA1, MAP3K8, F13B, ADGRL2, MAP2K3, PSMB2, TIMM13, SERPINE1, LGALS3, MYL2, EBI3, MMP9, ELP4, ECH1, CMPK2, GNPDA1, PFKFB3, ABCG8, UBE2L6, LYN, ATP6V1D, ISOC1, DDC, TNF, CYC1, FRAT1, ALDH1L1, HOMER1, HADH, ADM, RYR1, COX5A, NAMPT, GNB1, KIF22, AK2, TCOF1, CD44, ERGIC3, FLNB, FAP, CRISP2, OPHN1, ECHS1, CD40LG, MAPRE1, AKR1C4, SUV39H1, AHR, NDUFAB1
Column: 12967_2021_2889_MOESM9_ESM.xlsx-Sheet1-Unnamed_34
Caption: order to investigate the landscape of tumor metabolism, we complied a pan-cancer cohort of **9**  Additional file 9: Data 1. Gene signatures mentioned in the study for GSVA analysis

Genes (60): DLG1, DOP1A, FGD6, INHBE, PFKFB4, AKR1A1, WNT7A, ZC2HC1C, ALDH9A1, RPTOR, ETS2, SEC31A, LOX, MTHFS, AQP9, HMMR, CSNK1E, RRM2B, CBLB, IFITM3, PTGES, LAMB3, NINJ1, GNB2, LDB1, YWHAH, TIMP1, SLC25A12, AKR1D1, BNIP3L, TRIM33, CYCS, PLAUR, AK5, SRPRB, GPR19, LUM, CD247, GPD2, ATP6V1E1, MCM5, TNFRSF1B, IFI27, PDCD4, FKBP5, BGN, ACADS, CDKN1A, DAP, GATA3, UQCRC2, CLTB, STC2, TMPO, CKMT2, ATF5, PGM2L1, FTL, ATP6AP1, HPRT1
Column: 12967_2021_2889_MOESM9_ESM.xlsx-Sheet1-Unnamed_35
Caption: order to investigate the landscape of tumor metabolism, we complied a pan-cancer cohort of **9**  Additional file 9: Data 1. Gene signatures mentioned in the study for GSVA analysis

Genes (60): RETREG1, CTSV, CXCL6, ADAR, BIN1, CMPK1, ANXA5, ATP2B4, SLC22A4, PPFIA4, BHLHE40, DPYSL2, RTP4, VAMP4, AKAP4, CFL1, PAK3, SUPT5H, EPHX2, PDK4, KPNA2, GOSR2, RBPJ, AFAP1L2, NDRG1, IGFBP3, CRLF2, ALB, SLC25A13, CCND1, COXFA4, SLC25A16, SLC29A3, ATP6V1F, IL2, ISOC1, FOS, GNB3, CA2, MCM6, SERPINH1, UBE2T, GLUD1, SDHA, PFKL, COX6A1, PDP1, HK2, F3, CALCR, BRCA2, CLDN11, RAB31, CHST4, GCK, HERC3, NFKB1, ADIG, ATOX1, BCL2L11
Column: 12967_2021_2889_MOESM9_ESM.xlsx-Sheet1-Unnamed_36
Caption: order to investigate the landscape of tumor metabolism, we complied a pan-cancer cohort of **9**  Additional file 9: Data 1. Gene signatures mentioned in the study for GSVA analysis

Genes (58): PLK1, INHBA, VPS4B, STK25, ATP6V1G1, SDC4, WDR90, IL2RG, PFKM, AKR1B1, LY6E, IGFBP4, DEPDC1, TP53INP1, SIAH2, HSPA9, CRYL1, C4BPB, CCNA1, EDN2, PPFIA4, COX5A, TNFRSF1B, CLIC2, HSD17B10, PGM3, ABCD1, BTG3, MMP8, AHCY, NME1, B3GAT1, SPP1, GLUD2, G6PC2, SDHB, TJP1, NR1H4, GUK1, NIPBL, RPA3, FZD8, ECHS1, S100A10, CDKN3, CBX3, LHX2, HLA-DMA, GPHN, STAT2, BCL2L1, GNB4, CDH4, SERP1, FSTL1, ATP5F1D, CDK4, MYH1
Column: 12967_2021_2889_MOESM9_ESM.xlsx-Sheet1-Unnamed_37
Caption: order to investigate the landscape of tumor metabolism, we complied a pan-cancer cohort of **9**  Additional file 9: Data 1. Gene signatures mentioned in the study for GSVA analysis

Genes (57): EGLN2, CD160, TK2, GCKR, CDK1, SHMT1, POSTN, PEX19, PLEK, STAT1, CHPF2, HADHA, IRS1, PLK1, TRAF2, QDPR, GABARAPL1, HSPA5, SAMD9L, NFKBIA, PFKP, MAFF, GPRC5C, HOMER2, ENO3, NAPA, SNAPC5, COX6C, ETV1, FBXW7, ALDH1A1, CDC25A, NFYB, A2M, PKLR, SNRPD1, SDHD, CD14, F2R, OSM, DNAJC12, CHKA, PEX14, EGR1, ABCD1, GNGT1, TRAK2, RASA1, SLC20A1, CCT6B, TP53, ZNF185, ATP6V1H, COMT, HMGCL, STAT2, DERA
Column: 12967_2021_2889_MOESM9_ESM.xlsx-Sheet1-Unnamed_38
Caption: order to investigate the landscape of tumor metabolism, we complied a pan-cancer cohort of **9**  Additional file 9: Data 1. Gene signatures mentioned in the study for GSVA analysis

Genes (58): PGAM1, SHMT2, GP9, EEF1B2, AMACR, SORBS3, CXCL9, TNFSF10, CLEC4A, FLII, IL6, GNG3, DTYMK, TIAM1, SLC2A12, BAX, MYC, SLC25A10, H2AX, ERCC2, SKP2, DLD, NDUFS4, THY1, IRF4, CS, MSX1, NEK2, ELL2, LIF, ACADVL, NHP2, SSRP1, GSTM2, ACSL5, G6PD, ATP5PF, LMO2, ADIPOR2, C5, PHB1, PACRG, EGLN3, MMP10, PLK3, PTPN1, AOX1, CDK9, SLC19A2, GNGT1, DDIT4, LY6E, GCLC, NPC1, ALDH1A1, GNAS, SATB1, MCM3
Column: 12967_2021_2889_MOESM9_ESM.xlsx-Sheet1-Unnamed_39
Caption: order to investigate the landscape of tumor metabolism, we complied a pan-cancer cohort of **9**  Additional file 9: Data 1. Gene signatures mentioned in the study for GSVA analysis

Genes (58): HK3, FXYD1, MASP2, PTPN2, HEY2, NME1, DCTN1, SLC22A12, RFC3, H2AX, SBNO2, AGT, TIAM1, BCKDHA, GNG4, RASA2, TSPAN13, UAP1, CDC25B, HSD17B11, TOP2A, ZC2HC1C, LGMN, GSG1, ATP1B1, TNF, ETFA, XPC, PLAUR, ACAT2, SRGN, CCND2, WASF1, NDUFB3, BNIP3L, SORD, ALDH9A1, HSPD1, SLC1A4, PGAM2, SLC2A3, ECH1, SRP14, GPC1, STX7, IL10RA, MDH2, HSD17B4, SPP1, MCM4, DLD, TNFSF15, IFITM2, ID3, CLDN8, CFB, KEL, UBE2N
Column: 12967_2021_2889_MOESM9_ESM.xlsx-Sheet1-Unnamed_40
Caption: order to investigate the landscape of tumor metabolism, we complied a pan-cancer cohort of **9**  Additional file 9: Data 1. Gene signatures mentioned in the study for GSVA analysis

Genes (57): NTNG1, EVL, NR4A1, TSPAN7, NME2, AK1, SLC2A9, DBH, KDM6B, C3, AMACR, PLK4, ADCY2, IL1B, BMPR2, GNG5, DHCR24, INHBA, HEY1, CAD, CASP4, EDAR, SLC7A5, DDAH2, IFNGR2, GPC3, RPA2, CHST6, IGFBP3, TNC, SEC24D, ETFB, TOP2A, CXCL12, SLC25A10, PGAM4, CA4, SLC25A1, SEC22B, ATP6V0B, HELZ2, CDK4, MCM6, PLA2G4A, TPM3, BDH2, AVPR1A, FHL2, NOG, PNP, JUNB, FZD2, IDH3B, SPMAP2, FGG, ANGPTL3, RANBP10
Column: 12967_2021_2889_MOESM9_ESM.xlsx-Sheet1-Unnamed_41
Caption: order to investigate the landscape of tumor metabolism, we complied a pan-cancer cohort of **9**  Additional file 9: Data 1. Gene signatures mentioned in the study for GSVA analysis

Genes (56): BIRC5, BCL2, PGAM5, CXCL11, HDAC11, ADH1C, VPS45, TLR3, TRIM21, PGLS, RAB31, CSF1, RPL18, GLS, NFIL3, OGDH, KCNMB1, GPC4, NDUFA6, TRIM10, ARID4B, SCUBE1, LMAN1, DUSP2, CYP46A1, XBP1, ADGRE1, HSPA4L, SSR1, PKP2, MAP3K8, ITGBL1, SLC26A2, TRIAP1, NFKB1, HGFAC, ELOVL5, CDKN1B, PLSCR1, PTPA, ELOA, CDC6, FH, ANGPTL4, F2, CLDN15, NME4, C8A, ACADL, CASP7, TRIO, BMPR1A, TFPI2, DMD, TNFRSF12A, GNG7
Column: 12967_2021_2889_MOESM9_ESM.xlsx-Sheet1-Unnamed_42
Caption: order to investigate the landscape of tumor metabolism, we complied a pan-cancer cohort of **9**  Additional file 9: Data 1. Gene signatures mentioned in the study for GSVA analysis

Genes (56): CLU, PLAU, GNG8, LSP1, CCNF, NDUFB8, PEX13, SLA, FAH, PGK1, NUDT19, CREBBP, APOA1, IL18R1, BAK1, RHOB, LPAR1, IGFBP3, IFNGR2, TSPO2, IL12B, TENT5C, CST8, MYBBP1A, GPC5, PMEPA1, PMAIP1, THBS3, TRIM21, USP18, EMP1, PGD, CCNB2, FOS, CYB5R3, EDEM1, TAF12, ARHGEF11, PKP3, CASP4, ADH7, ENO1, STX16, NUDT5, IDH3A, NID2, CX3CL1, COX10, F11, VAV3, CDC34, ZAP70, LIF, SLC2A5, PGAM2, TOB1
Column: 12967_2021_2889_MOESM9_ESM.xlsx-Sheet1-Unnamed_43
Caption: order to investigate the landscape of tumor metabolism, we complied a pan-cancer cohort of **9**  Additional file 9: Data 1. Gene signatures mentioned in the study for GSVA analysis

Paper: PMC8142489 (part 1 of 6)
